Gene lists read by software from the paper's tables and supplementary files (Rummagene). Names were converted to human gene symbols, whatever the organism studied; row order is not kept.

Genes (1449): ABCC3, ABHD15, ABRACL, ACADS, ACAP1, ACP5, ACTA2, ACTN1, ACTN4, ADAM12, ADAM17, ADAM8, ADAM9, ADAMTS1, ADAMTS14, ADAMTS5, ADAMTS7, ADAMTS9, ADAMTSL1, ADAMTSL4, ADAP2, ADGRE1, ADGRE5, ADGRG5, ADM, ADM2, AEBP1, AFAP1L2, AFF1, AFP, AGA, AGPAT2, AHNAK, AIF1, AIM2, AJUBA, AK2, AKAP13, AKIP1, AKNA, AKR1B10, ALDH16A1, ALKBH3, ALOX15, ALOX5, ALOX5AP, AMOTL2, ANG, ANGPT2, ANGPTL4, ANKLE1, ANKRD1, ANO6, ANP32B, ANTXR2, ANXA1, ANXA2, ANXA3, ANXA4, ANXA5, ANXA9, AOAH, APAF1, APBB1IP, APLNR, APOBEC1, APOBEC3H, APOBR, APOC4, APRT, AQP5, ARAP1, ARG1, ARHGAP11A, ARHGAP19, ARHGAP22, ARHGAP30, ARHGAP4, ARHGAP9, ARHGDIB, ARHGEF1, ARHGEF39, ARHGEF5, ARL11, ARL5C, ARPC1B, ARTN, ASAH1, ASF1B, ASNSD1, ASPM, ATF1, ATF3, ATF5, ATP10A, ATP6V0D2, ATP6V0E1, ATP8B4, AUNIP, AURKA, AURKB, AXL, B2M, B3GNT3, B4GALT1, BACH1, BAG3, BAK1, BARD1, BATF, BATF2, BAZ1A, BCAT2, BCL2A1, BCL2L12, BCL3, BIN2, BIN3, BIRC3, BIRC5, BMP1, BNIP2, BORA, BRCA1, BRIP1, BST1, BST2, BTK, BTLA, BUB1, BUB1B, BUB1B-PAK6, C19orf33, C19orf38, C1QA, C1QB, C1QC, C1QTNF1, C1QTNF6, C1R, C1RL, C1S, C1orf162, C2, C3, C3AR1, C4A, C4B, C5AR1, CA9, CALD1, CALR, CALU, CAPG, CARD16, CARD9, CASP1, CASP12, CASP6, CASP7, CASP8, CAST, CBFB, CCDC102A, CCDC88B, CCL11, CCL15, CCL18, CCL2, CCL23, CCL3, CCL3L1, CCL3L3, CCL4, CCL4L2, CCL5, CCL7, CCL8, CCNA2, CCNB1, CCNB2, CCND1, CCNF, CCR1, CCR2, CCR5, CD101, CD109, CD14, CD151, CD180, CD200R1, CD200R1L, CD22, CD300A, CD300LB, CD300LD, CD300LF, CD33, CD37, CD40, CD44, CD48, CD52, CD53, CD5L, CD63, CD69, CD72, CD74, CD84, CD86, CD93, CDC20, CDC25C, CDC42BPG, CDC45, CDC6, CDCA2, CDCA3, CDCA4, CDCA5, CDCA7L, CDCA8, CDK1, CDK2, CDK4, CDK6, CDKN1A, CDKN2B, CDKN2C, CDKN3, CDRT4, CDT1, CEBPA, CEBPB, CEBPD, CENPA, CENPE, CENPF, CENPH, CENPI, CENPL, CENPN, CEP192, CEP55, CFB, CFLAR, CH25H, CHAF1B, CHEK1, CHEK2, CHST14, CHST7, CHSY1, CIITA, CKAP2, CKAP2L, CKAP4, CKS1B, CKS2, CLCF1, CLEC10A, CLEC12A, CLEC2D, CLEC4A, CLEC4C, CLEC4D, CLEC4E, CLEC5A, CLEC6A, CLEC7A, CLIC1, CLIC4, CLN5, CLSPN, CMKLR1, CMTM3, CMTM6, CMTM7, CNN2, CNN3, CNR2, COL11A1, COL12A1, COL16A1, COL18A1, COL1A2, COL4A1, COL4A2, COL4A5, COL4A6, COL5A2, COL5A3, COLGALT1, COMP, COPZ2, COTL1, COXFA4L3, CPNE3, CPQ, CR1, CREB3L1, CRELD2, CRIP1, CRTAP, CSF1, CSF1R, CSF2RA, CSF2RB, CSK, CST7, CSTB, CTDSP1, CTHRC1, CTNNA1, CTNND1, CTSA, CTSC, CTSD, CTSE, CTSH, CTSS, CTSZ, CTTNBP2NL, CX3CR1, CXCL10, CXCL11, CXCL13, CXCL16, CXCL9, CXCR2, CXCR3, CXCR4, CYBA, CYBB, CYP20A1, CYP39A1, CYP4F3, CYP4V2, CYSLTR1, CYTH4, CYTIP, DAB2, DBF4, DCSTAMP, DDIAS, DDR2, DDX11, DDX21, DDX39A, DDX60, DEF6, DENND1C, DENND2B, DENND2C, DEPDC1, DERA, DHH, DHRS3, DHRS9, DHX58, DLGAP5, DNA2, DNASE1L1, DNASE1L3, DNASE2, DOCK2, DOCK8, DOK1, DOK2, DPAGT1, DPEP2, DPYS, DRAM1, DSCC1, DSE, DTX3L, DUSP11, E2F2, E2F7, E2F8, ECM1, ECSCR, ECT2, EDA2R, EDEM1, EEF1G, EFCAB11, EFEMP2, EFNB1, EHD2, EHD4, EIF2AK2, EIF4EBP1, ELF1, ELF4, ELK3, ELOVL1, EMILIN1, EMILIN2, EMP1, EMP3, ENTPD1, EPHA2, EPHB4, EPSTI1, ERBB2, ERCC6L, EREG, ESCO2, ESPL1, ESYT1, ETS1, EVA1B, EXO1, EYA4, EZH2, F10, F2R, F7, FADD, FAM111A, FAM114A1, FAM167B, FAS, FBLIM1, FBLN2, FBN1, FBN2, FBXL8, FBXO17, FBXO5, FCER1G, FCGR1A, FCGR2A, FCGR2B, FCGR2C, FCGR3A, FCGR3B, FCRLA, FERMT3, FES, FGD2, FGL2, FGR, FHL3, FHOD1, FIGNL1, FILIP1L, FIRRM, FKBP10, FKBP11, FKBP7, FKBP9, FLI1, FLNA, FLNB, FLNC, FMNL3, FN1, FNDC3B, FNDC7, FOLR2, FOXD3, FOXF1, FOXM1, FPGS, FRK, FRMD8, FRRS1, FSTL1, FSTL3, FTL, FURIN, FYB1, FZD6, FZD7, GABPA, GADD45G, GALK1, GALNS, GALNT10, GALNT12, GALNT4, GAPT, GAS2L3, GBP6, GCNT1, GDF15, GDF3, GDPD3, GEN1, GIMAP1-GIMAP5, GIMAP4, GIMAP5, GIMAP7, GINS1, GINS2, GLB1, GLIPR2, GLMP, GMFG, GMIP, GMNN, GNA15, GNAI2, GNAI3, GNGT2, GPC4, GPIHBP1, GPR171, GPR18, GPR183, GPR35, GPR65, GPSM3, GPX1, GPX7, GPX8, GRN, GSAP, GSDMD, GTSE1, GULP1, GUSB, GXYLT2, GZMB, H1-2, H3-3B, H6PD, HAAO, HACD4, HAUS1, HAVCR2, HBEGF, HCAR2, HCAR3, HCK, HCLS1, HCST, HDAC7, HEATR5A, HEG1, HELLS, HELZ2, HEXA, HEXB, HFE, HHAT, HK2, HK3, HLA-A, HLA-B, HLA-C, HLA-DMB, HLA-DQB1, HLA-DQB2, HLA-F, HLA-G, HLX, HMGB2, HMMR, HMOX1, HMSD, HNRNPF, HOXB4, HPGDS, HPS1, HPSE, HROB, HSD3B7, HSP90B1, HSPB2, HSPB8, HSPG2, HTRA3, ICAM1, IFI27L2, IFI35, IFI44, IFIT1B, IFITM1, IFITM2, IFITM3, IFNAR2, IFNGR1, IGF2BP2, IGFBP2, IGFBP3, IGFBP7, IGSF6, IKBIP, IKBKE, IKZF1, IL10RA, IL10RB, IL11, IL13RA1, IL17RC, IL18RAP, IL1A, IL1B, IL1RN, IL21R, IL2RB, IL2RG, IL36R, IL4R, IL6, IL6R, IL6ST, IL7R, INPP5D, INPPL1, IQGAP1, IQGAP3, IRAG2, IRAK4, IRF1, IRF4, IRF5, IRF7, IRF8, IRF9, IRGM, ISG15, ISG20, ITGA1, ITGA11, ITGA5, ITGA6, ITGA9, ITGAL, ITGAM, ITGAX, ITGB1, ITGB2, ITGB5, ITGB7, ITLN1, ITPR3, ITPRIP, ITPRIPL1, ITPRIPL2, JAK3, KANK2, KCNE3, KCNJ15, KCNK6, KCNN4, KCTD10, KCTD11, KDELR2, KDELR3, KIAA0040, KIF11, KIF14, KIF15, KIF18A, KIF18B, KIF20A, KIF20B, KIF22, KIF23, KIF2C, KIF4A, KIFC1, KIRREL1, KLF6, KLHL6, KLRB1, KLRK1, KNG1, KNSTRN, KNTC1, KYNU, LACC1, LAG3, LAIR1, LAMA4, LAMB1, LAMB2, LAMC1, LAMP2, LAPTM5, LAT2, LCN2, LCP1, LCP2, LEPROT, LGALS1, LGALS13, LGALS14, LGALS16, LGALS3, LGALS3BP, LGMN, LHFPL6, LIF, LILRA1, LILRA2, LILRA4, LILRA5, LILRA6, LILRB1, LILRB2, LILRB3, LILRB4, LILRB5, LIMA1, LIMD1, LIMS3, LIMS4, LIPA, LIPH, LITAF, LIX1L, LMAN1, LMF2, LMNA, LMNB1, LOX, LOXL1, LOXL2, LOXL3, LOXL4, LPAR5, LPCAT2, LPIN3, LPP, LPXN, LRP10, LRP5, LRR1, LRRC25, LRRC8E, LRRFIP1, LRRK1, LSP1, LTBP3, LTBR, LY86, LY9, LY96, LYL1, LYN, LYZ, M1AP, MAFF, MALT1, MAN2B1, MAP2K3, MAP3K1, MAP3K8, MAPKAPK2, MAPKAPK3, MASTL, MCEMP1, MCM10, MCM2, MCM3, MCM5, MCM6, MCM7, MCOLN2, MDFI, MDFIC, MEFV, MELK, MEOX1, MFAP5, MFSD1, MGARP, MICAL1, MICALL2, MID1, MILR1, MIS18BP1, MKI67, MLKL, MMP11, MMP12, MMP13, MMP14, MMP2, MMP23B, MMP25, MMP3, MMS22L, MNDA, MOB1A, MOCOS, MPEG1, MS4A6A, MS4A6E, MS4A7, MSN, MSR1, MSRB3, MTAP, MTBP, MTFR2, MTHFD2, MTHFS, MUC1, MVP, MX1, MXD3, MXRA8, MYBL2, MYD88, MYH9, MYL12A, MYO1C, MYO1E, MYO1F, MYO1G, MYO7A, MYO9B, MYOF, NAGLU, NAGPA, NANS, NAPSA, NAT1, NAT2, NCAPG, NCAPG2, NCAPH, NCF1, NCF2, NCF4, NCKAP1L, NDC80, NECAP2, NEDD1, NEDD9, NEIL3, NEK2, NEK6, NES, NEURL3, NFAM1, NFATC1, NFATC3, NFATC4, NFE2, NFE2L2, NFKB1, NFKB2, NFKBIE, NFKBIZ, NIBAN1, NIBAN2, NID1, NID2, NIPAL1, NKG7, NKIRAS2, NLRC5, NLRP1, NLRP3, NME2, NMI, NOS2, NOX4, NPC2, NPEPL1, NPM1, NPM3, NR1H3, NR1H4, NRM, NRROS, NSL1, NT5DC1, NT5DC2, NTN4, NUAK2, NUF2, NUP37, NUPR1, NUSAP1, OAS1, OAS2, OAS3, OASL, ODC1, OIP5, OLFML3, OLR1, ORAI1, ORC1, OSM, OSMR, OSTF1, P2RX4, P2RX7, P2RY10, P2RY2, P2RY6, P3H1, P3H3, P4HA1, P4HA3, P4HB, PALB2, PALD1, PALLD, PARP10, PARP12, PARP14, PARP3, PARP9, PBK, PCOLCE, PDCD1, PDGFB, PDGFRB, PDIA3, PDIA4, PDIA5, PDIA6, PDLIM1, PDLIM4, PDPN, PFKFB4, PFN1, PGD, PGLS, PGM1, PHF11, PHF19, PHLDB2, PHLDB3, PHYHD1, PI4K2B, PIEZO1, PIEZO2, PIF1, PIK3AP1, PIK3CG, PIK3R5, PIM1, PKN3, PLA2G4A, PLA2R1, PLAC8, PLAU, PLAUR, PLCB2, PLCG2, PLD4, PLEK, PLEKHA2, PLEKHG2, PLEKHO2, PLIN2, PLIN3, PLK1, PLK4, PLOD1, PLOD2, PLOD3, PLP2, PLSCR1, PLXNB2, PMEPA1, PMF1, PMP22, PNPLA7, POC1B-GALNT4, POLA2, POLD1, POLE, POLE2, POLH, PON3, POSTN, PPFIBP1, PPIB, PPIC, PPM1J, PPP1R14B, PPP1R18, PPP1R3B, PPP4R1, PRC1, PRDM1, PRELID2, PRELP, PRICKLE3, PRMT2IP, PROCR, PROS1, PRR11, PRRC1, PRRX1, PRSS23, PRSS57, PSD4, PSKH1, PSMB8, PSMB9, PSTPIP1, PTAFR, PTBP1, PTBP3, PTGIR, PTGR1, PTPN14, PTPN18, PTPN21, PTPN22, PTPN6, PTPN7, PTPRC, PTTG1, PTTG2, PTX3, PVR, PXDC1, PXN, PYCARD, PYGL, RAB20, RAB29, RAB38, RAB3IL1, RAC2, RAD51, RAD51B, RAD54L, RAI14, RALB, RAP1B, RARG, RASA4, RASA4B, RASAL3, RASGRP3, RASSF4, RBBP8, RBL1, RBM47, RBMS1, RBMS2, RBPMS, RCN3, REEP4, RELA, RENBP, REST, RETNLB, RGL3, RGS1, RHBDF1, RHBDF2, RHOC, RHOH, RHOJ, RIGI, RIN3, RINL, RIPK1, RIPK3, RNASE2, RNASE3, RNASE4, RNASE6, RND3, RNF125, RNFT1, RNH1, ROCK1, RPL10A, RPL18, RPL18A, RPL23, RPL27, RPL32, RPL35, RPL41, RPL6, RPL7, RPLP2, RPS12, RPS13, RPS16, RPS17, RPS18, RPS19, RPS2, RPS26, RPS27L, RPS28, RPS3A, RPS4X, RPS8, RPS9, RRAS, RRAS2, RRBP1, RRM1, RRM2, RSAD2, RSU1, RUNX1, RUNX3, RYK, S100A10, S100A11, S100A4, S100A6, S1PR2, S1PR3, SAA1, SAA2, SACK1D, SAMD9L, SAMHD1, SAMSN1, SASH3, SAT1, SBNO2, SCAMP2, SCIMP, SCPEP1, SDC1, SDF2L1, SEC31B, SEC61A1, SEC61B, SECTM1, SEMA3B, SEPTIN10, SEPTIN2, SERP1, SERPINA3, SERPINB6, SERPINB9, SERPINE1, SERPING1, SERPINH1, SGCD, SGPL1, SH3BP2, SH3PXD2B, SH3TC1, SHC1, SHCBP1, SHKBP1, SHMT2, SHROOM3, SIGLEC1, SIGLEC10, SIGLEC11, SIGLEC6, SIPA1, SIRPA, SIRPB1, SIRPG, SKA1, SKA3, SKAP2, SLA, SLAMF6, SLAMF7, SLAMF8, SLAMF9, SLC10A3, SLC10A6, SLC11A1, SLC12A4, SLC12A7, SLC15A3, SLC16A10, SLC16A3, SLC17A9, SLC1A5, SLC25A24, SLC25A43, SLC25A45, SLC35D2, SLC37A2, SLC38A6, SLC39A1, SLC43A1, SLC43A3, SLC44A2, SLC66A3, SLC75A1, SLC7A7, SLFN12, SLFN12L, SLFN13, SLFN5, SMAD6, SMAGP, SMC2, SMC4, SMIM24, SMIM3, SMTN, SNAI1, SNAI2, SNAP23, SNX18, SNX20, SNX22, SNX9, SOAT2, SOCS3, SP110, SPARC, SPATA6, SPC24, SPC25, SPDL1, SPHK1, SPI1, SPIDR, SPN, SPNS3, SPP1, SRGN, SSC5D, SSR3, ST20-MTHFS, STAB1, STAP1, STAP2, STARD13, STAT3, STAT5A, STAT6, STC2, STEAP4, STIL, STING1, STK10, STK17B, STON1, STON1-GTF2A1L, STT3A, STX11, STXBP2, SUCNR1, SURF4, SUSD3, SVEP1, SVIL, SWAP70, SYDE1, SYK, SYNE3, SYNGR2, SZRD1, TACC3, TAF1D, TAGLN2, TAP1, TAP2, TAPBP, TARM1, TASL, TAX1BP3, TBC1D2B, TBXAS1, TCAF2, TCF7, TCFL5, TCIRG1, TCN2, TEAD1, TEAD2, TEAD3, TEC, TEP1, TES, TFAP2A, TFEC, TFPI2, TGDS, TGFB1, TGFB3, TGFBI, TGFBR1, TGFBR2, TGIF1, TGM1, TGM2, THBS1, THBS2, THEMIS2, THOC6, TICAM1, TICRR, TIFAB, TIMD4, TIMP1, TIMP3, TINAGL1, TIPE2, TIRAP, TK1, TLCD2, TLN1, TLR1, TLR2, TLR4, TLR6, TLR7, TLR9, TMC6, TMC8, TMCO4, TMED3, TMEM106A, TMEM119, TMEM123, TMEM140, TMEM150A, TMEM154, TMEM176A, TMEM176B, TMEM179B, TMEM221, TMEM258, TMEM37, TMEM39A, TMEM71, TMEM86A, TMOD3, TMPO, TNC, TNF, TNFAIP2, TNFAIP3, TNFAIP8, TNFRSF10B, TNFRSF10C, TNFRSF10D, TNFRSF12A, TNFRSF14, TNFRSF1A, TNFRSF1B, TNFRSF9, TNFSF11, TNFSF18, TNFSF4, TNFSF8, TNFSF9, TNIP3, TNNI2, TNS3, TOP2A, TOR3A, TOR4A, TP53, TPCN2, TPT1, TPX2, TRADD, TRAF4, TRAM2, TREM1, TREM2, TREML2, TREML4, TRIB3, TRIM14, TRIM16, TRIM25, TRIM47, TRIM5, TRIM56, TRIOBP, TRIP10, TRIP13, TRIP6, TROAP, TRPV4, TSKU, TSPAN32, TSPAN4, TSPO, TTC32, TTC7A, TTF2, TTK, TUBB6, TULP3, TXNDC5, TXNIP, TYMS, TYROBP, UACA, UBA7, UBD, UBE2C, UBE2L6, UBTD1, UCK2, UCP2, UGDH, UGT1A6, UHRF1, ULBP3, UNC93B1, UPP1, USP18, USP44, VAMP5, VAMP8, VASP, VAV1, VCL, VEGFC, VGLL3, VGLL4, VIM, VWA5A, WAS, WASF2, WDFY4, WDR62, WTIP, WWTR1, XDH, XKR5, YAP1, YBX1, YBX3, YIF1A, ZBP1, ZBTB42, ZC3H12A, ZC3H12D, ZC3HAV1, ZFP36, ZFP36L1, ZFP36L2, ZMYND15, ZNF217, ZNF34, ZNF385C, ZWILCH
Column: supp_gad.338681.120_Supplemental_Table_S2.xlsx-S2B_in_vivo_shared-Suppl_Table_S2B_shared_genes_between_RCAS-YAP1-MAMLD1-dR3R1_RCAS-YAP1-FAM118B_RCAS-YAP1-TFE3_in_vivo_tumors_RCAS_mouse
Caption: Supplemental Material

Genes (55): ACSS2, AGRP, AHI1, ARHGAP36, BAIAP3, BRS3, C12orf60, CCKAR, CHRM5, CHRNA6, CNGB1, DDC, DGKK, FEZF1, FNDC9, FOXA1, FOXB1, GABRE, GHRH, GPR3, GPR45, GPR50, GUCY2C, HCRTR1, IMPACT, IRS4, KCNJ5, MAGEL2, NEK10, NGB, NKX2-1, NOVA1, NR4A3, NR5A1, PCDHGC4, PEG3, PLEKHH1, PMCH, PNMA3, PNPO, POMC, QDPR, RAB36, RANBP3L, RANBP6, SCN9A, SIM1, SIX6, SLC6A3, SOX8, UFSP1, VAT1L, VWA5B1, WDR6, ZKSCAN2
Column: supp_gad.338681.120_Supplemental_Table_S2.xlsx-S2B_in_vivo_shared-Unnamed_1
Caption: Supplemental Material

Genes (671): A2M, ABCA4, ABL2, ABLIM1, ABRACL, ACAT2, ACE2, ACSL4, ACSS2, ACTBL2, ADAMTSL5, ADAP2, ADGRG6, ADI1, ADK, ADORA2B, ADPRH, ADRB2, AFAP1L1, AGMAT, AGPAT2, AGTR1, AHNAK, AIFM2, AJUBA, ALDH1B1, ALDOC, ALOXE3, ALPL, ALS2CL, AMOTL2, ANGPTL4, ANKRD1, ANKRD13A, ANKRD2, ANKRD33B, ANXA1, ANXA13, ANXA3, AOPEP, AOX1, APLN, APOE, ARHGAP29, ARHGAP30, ARHGAP40, ARHGEF16, ARHGEF28, ARID3A, ARPC1B, ASB5, ATAD3B, ATIC, ATP10D, ATP13A4, ATP1A3, ATP5F1B, ATP5MC3, ATP5MK, ATP6V0A4, ATP6V0C, ATP8B1, ATP8B2, AVPI1, BAIAP2L1, BBS7, BCAS1, BICDL1, BMP4, BMPER, BNC1, BNIP2, BOLA3, BTN2A1, BYSL, C10orf88, C11orf96, C12orf75, C1QBP, C1orf115, CACNA1E, CALHM5, CALM2, CAP1, CARD6, CASP4, CAVIN1, CCBE1, CCDC141, CCDC59, CCDC68, CCDC80, CCDC86, CCK, CCL11, CCL26, CCN1, CCNG1, CCNO, CCR7, CCT8, CD177, CD34, CD55, CD68, CD70, CD9, CDA, CDC37, CDH1, CDH13, CDK15, CDK18, CDKN2B, CDO1, CDS1, CEBPD, CH25H, CHCHD10, CHMP4C, CHORDC1, CHST12, CITED2, CITED4, CLCF1, CLDN1, CLDN11, CLDN7, CLEC2B, CLEC3B, CMAS, COBLL1, COL10A1, COL12A1, COL17A1, COMMD8, COTL1, CPA4, CPA5, CPEB1, CPED1, CPM, CPNE8, CPPED1, CPVL, CREG1, CRHBP, CRIM1, CRYAB, CSF2RB, CSTB, CTIF, CTSL, CTSS, CUEDC1, CYBRD1, CYC1, CYCS, CYLD, CYP4F11, CYP51A1, CYTH3, DAB2, DAPP1, DCDC2, DDA1, DDR2, DDX47, DDX60L, DENND2C, DENND3, DLAT, DLX4, DMKN, DMTN, DOCK2, DOCK9, DOK7, DPP9, DPY19L2, DSG2, DUSP1, DUSP14, DUSP5, DYSF, EBNA1BP2, ECM1, EDN2, EFHD2, EFNA5, EHD2, EIF2S3, EIF3B, EIF5A2, ELAPOR1, ELOC, EMG1, EML2, ENDOU, ENTREP1, EPAS1, EPDR1, EPHA2, ERO1A, ESRRA, ETF1, ETS1, EZR, F10, F13A1, FABP4, FAM117A, FAM174A, FAS, FASN, FASTKD1, FAT4, FBXO27, FBXO32, FCMR, FDFT1, FDPS, FGF2, FHIP1A, FHIP2A, FKBP1A, FLI1, FLNB, FLVCR2, FMN1, FOSB, FOSL2, FOXN2, FRMD3, FSTL3, FUCA1, FUCA2, FXN, FXYD5, GADD45A, GADD45B, GALE, GALNT3, GALNT6, GALT, GBE1, GCAT, GCH1, GCLM, GDF15, GDPD5, GFPT1, GHITM, GIPR, GLRX, GNE, GOT1, GPD2, GPI, GPR160, GPRC5A, GPSM3, GPX1, GPX3, GRK3, GRPEL1, GSTM3, GTF2F2, GTPBP4, GUCY1A2, H2BC12, HCCS, HERC3, HERC6, HEYL, HK2, HMCN1, HOXB9, HRNR, HSD17B7, HSP90AB1, HSPA4L, HSPD1, HSPH1, HTATIP2, IARS2, ICAM1, ICAM4, ICAM5, IDH3A, IDI1, IFI30, IFI6, IFIT2, IFIT3, IFIT5, IFRD2, IGFL2, IGSF23, IL12A, IL1A, IL1R1, IL24, IL33R, IL6R, IL7R, IQANK1, IRF5, IRX6, ISL2, ITGB2, ITGBL1, ITPR3, IVNS1ABP, JCAD, KCNJ12, KCTD4, KGD4, KLHL30, KLK10, KLRG2, KREMEN2, KRT18, KRT34, KRTAP2-3, LACTB, LAMA3, LAMC2, LATS2, LCE2A, LCP1, LIMD1, LIPA, LIPH, LMAN1, LOX, LPIN3, LRRC32, LRRFIP2, LRRN4CL, LSR, LTF, LUM, LYAR, MAFF, MAFK, MAP2K3, MAP3K9, MAPK13, MAPK8, MATN3, MBLAC2, MBP, MDH1, MET, MGST1, MICA, MICAL2, MICB, MLKL, MMP12, MMP3, MMP9, MSX1, MT1G, MTHFD2, MVD, MX1, MYBBP1A, MYC, MYDGF, MYEOV, MYH2, MYL12A, MYL12B, MYL2, MYO19, MYO1C, MYOZ3, MYPN, NAA15, NABP1, NANS, NAPG, NCEH1, NCOA3, NCR3LG1, NDUFA12, NDUFAF2, NEDD4L, NFASC, NFKBIE, NGF, NIBAN1, NIP7, NIPAL1, NIPAL3, NKIRAS1, NKX3-1, NNMT, NOCT, NOLC1, NOP14, NOPCHAP1, NPAS1, NPM1, NPPA, NPPB, NPW, NQO1, NR1D2, NR4A1, NRG1, NRN1, NSDHL, NSUN2, NSUN5, NTN4, NUAK1, OGDH, OGFRL1, OLFML3, OSTM1, OTOGL, P2RX5, PALM2AKAP2, PANX2, PAPLN, PAPSS2, PAQR5, PATJ, PCDH20, PCLO, PCSK9, PCYT2, PDLIM2, PDP2, PDZK1, PEAR1, PERP, PGF, PHLDB2, PIK3AP1, PIM1, PINK1, PIP5K1A, PITRM1, PKD1L2, PKP2, PLA2G3, PLCB4, PLCXD2, PLEKHG3, PLEKHG4, PLK2, PLSCR1, PLXNC1, PMM2, PNP, POLR3B, POLR3G, POMP, POP1, POU2F2, PPCS, PPL, PPP1R3G, PRELP, PRKAG2, PRKCD, PROSER2, PRR13, PRR9, PRRG1, PRSS22, PSG1, PSG4, PSG5, PSG9, PTGES, PTGR1, PTHLH, PTPN2, PUDP, PUM3, PVR, PXDC1, PYGL, RAB11FIP4, RAB27B, RAB32, RABGGTB, RAC2, RALGPS2, RAPGEF3, RAPH1, RARS1, RASAL2, RASD2, RASGRF1, RASSF7, RBM24, RBMS3, RBP4, RBP7, RFK, RIMS2, RIMS4, RND3, RNF6, RPF2, RPL22L1, RRAD, RSL1D1, RUSC2, S100A2, S100A3, S1PR1, SACK1H, SACM1L, SAMD4A, SARDH, SCG5, SCIN, SCML1, SCNN1A, SCNN1B, SDC4, SEC61G, SEMA3B, SEMA3D, SERPINB12, SERPINB7, SERTAD2, SETD7, SGK1, SGMS1, SGMS2, SH2D4A, SH2D5, SH3GL3, SH3RF2, SH3TC2, SHOC1, SIGLEC1, SLAMF7, SLC12A7, SLC16A12, SLC20A2, SLC22A15, SLC22A5, SLC25A24, SLC25A32, SLC25A4, SLC2A3, SLC39A14, SLC3A2, SLC4A5, SLC50A1, SLC7A11, SLC7A14, SLC7A2, SLC7A5, SLC7A7, SLX9, SMPDL3B, SMTN, SNAPC3, SP6, SPHK1, SPRYD4, SPRYD7, SPTB, SQOR, SRM, STAMBPL1, STAP2, STARD4, STAT5A, STC2, STK26, STK3, STPG1, STX11, STXBP1, STXBP2, STXBP6, STYK1, SUCLG2, SYBU, SYDE2, SYNGR2, SYNPO, TAF9, TANGO6, TBC1D4, TBX4, TCHH, TCIRG1, TEAD4, TEC, TENT5B, TENT5C, TFPI2, TGFBR2, THBS1, THSD4, TIMM17A, TMBIM1, TMC6, TMEM120A, TMEM150A, TMEM154, TMEM184A, TMEM192, TMEM40, TMEM87B, TMPRSS11E, TNFAIP3, TNFSF9, TOMM34, TOMM40, TPCN1, TPD52, TPD52L2, TPRG1L, TRABD2A, TRIB3, TRIM29, TRIM38, TRIP10, TRMT6, TRNP1, TRUB1, TSC22D2, TSPYL2, TUBB6, TUFT1, TXN, TXNDC11, TXNRD1, TYW3, UACA, UAP1, UBE2G2, UCHL1, UCHL3, ULBP2, UNC13D, USP25, USP45, UTP4, VDAC2, VGF, VGLL3, VSIR, VXN, WARS1, WBP2, WDR43, WFS1, WNT10A, WWC1, YBX3, YDJC, YOD1, YRDC, YWHAG, ZFAND1, ZNF215, ZNF792
Column: supp_gad.338681.120_Supplemental_Table_S1.xlsx-S1L_Shared_genes_3way_overlap-Suppl_Table_S1L_Shared_genes_between_YAP1-MAMLD1_YAP1-FAM118B_YAP1-TFE3_in_vitro_human_samples
Caption: Supplemental Material

Genes (946): ABAT, ABCA2, ABCB6, ABCC3, ABI2, ABL1, ABR, ABTB3, ACSBG1, ACTR3B, ADAM12, ADAM19, ADAMTS15, ADAMTS3, ADAMTS7, ADD3, ADGRA3, ADGRB3, ADGRL2, ADGRL3, ADORA1, ADSS1, AFF2, AGAP1, AGPAT4, AIF1L, AKAP6, AKNA, ALK, ANGPTL1, ANKH, ANKRD13B, ANKRD44, ANKRD45, ANKS1B, ANTXR1, APBA2, APC2, APCDD1L, APLP2, ARB2A, ARHGAP32, ARHGAP33, ARHGEF37, ARHGEF40, ARHGEF6, ARID5A, ARL4C, ARNT2, ARRDC3, ARRDC4, ARSJ, ARSL, ARVCF, ASCL1, ASIC1, ASTN1, ATAT1, ATG7, ATP10A, ATP6V1G2, ATXN1, AUTS2, B3GNT7, B4GALNT4, B4GALT2, BACE1, BACH2, BBOX1, BCAN, BCL2L11, BCL9, BEND5, BEND6, BGLAP, BICD1, BMAL1, BMP2, BMP8B, BOC, BRD3, BRINP2, BRME1, BSN, BTBD3, C14orf132, C1QL1, C1QTNF6, C21orf58, C2CD4C, C3orf70, C6orf118, C6orf141, CACNA1A, CACNA1H, CACNB2, CACNG4, CADM2, CAMK1D, CAMK2A, CAMK2D, CAMK4, CARD8, CBX5, CCDC136, CCDC177, CCDC191, CCDC34, CCDC74B, CCNJL, CD200, CD276, CD74, CDC42EP4, CDC7, CDH2, CDH7, CDK19, CDK5R1, CDK5RAP2, CDKL5, CDKN2C, CDON, CELSR2, CFAP44, CFI, CHGB, CHIT1, CHL1, CHODL, CHST11, CHST2, CHST3, CHST6, CHSY1, CIITA, CIMIP5, CITED1, CLCC1, CLDN2, CLEC18A, CLEC18B, CLEC18C, CLMN, CMTM3, CMTM7, CNIH2, CNIH3, CNP, CNPY4, COL18A1, COL22A1, COL27A1, COL2A1, COL5A1, COL6A1, COL6A2, COL7A1, COL9A3, COLGALT2, CORO2B, CPE, CPNE2, CPXM1, CRB2, CREG2, CRMP1, CRTC1, CRYL1, CSGALNACT1, CSMD2, CSPG5, CSRP2, CTNND2, CTSV, CTXND1, CUX1, CX3CL1, CXCL12, CXCR4, CXXC4, CXXC5, DAB1, DAB2IP, DACH1, DACT3, DBNDD1, DCAF16, DCC, DCHS1, DCLK2, DCP2, DDIT4, DDR1, DENND11, DENND6B, DGAT2L6, DHFR, DHH, DHRS13, DIPK1A, DIPK1C, DISP1, DISP2, DLG1, DLG3, DLG5, DNAAF19, DNAH10, DNAH9, DNAJC18, DNAJC22, DNALI1, DNM1, DOK1, DOK6, DPF3, DPP6, DPYSL3, DPYSL5, DRAXIN, DSCAML1, DTX1, DTX4, DUSP6, DYNLT2B, E2F5, EBF4, ECE1, EDNRB, EFCAB11, EFEMP2, EFHD1, EFNA2, EFNB2, EFNB3, EFR3B, EFS, EGF, ELK3, EMID1, EML6, ENDOD1, ENHO, ENKD1, ENKUR, EPB41L5, EPHA3, EPHB2, EPHB3, ERV3-1, ERVMER34-1, ETV1, ETV5, ETV6, EVC, EVL, FABP7, FAIM2, FAM120C, FAM131B, FAM135B, FAM161A, FAM168A, FAM171A2, FAM181B, FAM184B, FAM193B, FAM20C, FAM222A, FAM78A, FBLN7, FBXO36, FCHO1, FGD5, FGF11, FGF13, FGFBP3, FGFRL1, FIBCD1, FIBIN, FMNL3, FNBP1L, FNDC4, FNTB, FOS, FOXP1, FREM2, FRMD4A, FRMD5, FRMPD3, FUT8, FXYD6, FZD3, FZR1, GAB1, GABBR2, GABRG3, GALNT10, GALNT16, GALNT17, GALNT2, GAP43, GAREM2, GAS2, GAS2L1, GDPD2, GEMIN8, GJB2, GJB6, GLDC, GLG1, GLI2, GLIPR1, GNA12, GNAZ, GNG2, GNG7, GPC1, GPC2, GPC6, GPM6A, GPM6B, GPR153, GPR155, GPR158, GPR161, GPR18, GPR39, GPRC5B, GPSM2, GRB10, GRIA1, GRID1, GRIK2, GRIN2D, GSC, GSN, GSTA4, GXYLT2, GYG2, H2AZ2, HAP1, HAPLN3, HAS2, HDAC4, HDAC5, HDC, HES5, HES6, HEY1, HEY2, HIP1, HIPK2, HIRIP3, HIVEP3, HLA-DOA, HLA-DPA1, HLA-DRA, HLF, HOMER2, HOXB2, HOXB3, HOXB4, HRH1, HS3ST3B1, HTRA1, HUNK, ID3, ID4, IDS, IFITM10, IFT140, IFT70A, IFT81, IGDCC3, IGF1R, IGFBP2, IGFBP3, IGFBP5, IGSF3, IL17RD, ING4, INPP5F, INSYN2A, IQCE, IQCK, IRF2BPL, IRX5, ITGA7, ITGAV, ITGB4, ITM2B, ITPRID1, ITPRIPL1, JAM2, KALRN, KCND3, KCNG1, KCNH3, KCNJ10, KCNMA1, KCNN4, KCNS3, KDM3A, KHDRBS3, KIAA0513, KIAA1549, KIF15, KIF24, KIF26B, KIF4A, KIF5A, KIFAP3, KLF11, KLF12, KLF13, KLF17, KLHDC9, KLHL13, KLHL25, KLHL4, KNDC1, LAMA2, LAMC1, LAMP5, LCTL, LDLRAD4, LEF1, LFNG, LMF1, LMNB1, LPAR6, LPCAT2, LPL, LRIG1, LRIG3, LRP11, LRP1B, LRP5, LRP8, LRRC27, LRRC4, LRRC4B, LRRC4C, LRRC75B, LRRCC1, LRRN1, LRRN3, LRRTM2, LRRTM3, LSAMP, LSM6, LTBP1, LTBP2, LTBP3, LYPD1, MACROD2, MACROH2A2, MAF, MAGI1, MAML2, MANEAL, MAP3K4, MAP3K5, MAP4K4, MAP7, MAPK10, MAPK8IP1, MARCKSL1, MATCAP1, MAZ, MCC, MCF2L, MCHR1, MDFI, MDGA1, MED12L, MEGF10, MEGF9, MEIS1, METRN, MEX3A, MFAP2, MICALL2, MLC1, MLLT3, MLXIP, MMD, MMP2, MOB3B, MOXD1, MRC2, MSC, MSI1, MSI2, MTMR2, MYCN, MYH11, MYLK, MYO10, MYO5B, MYORG, MYRF, NAALADL2, NAIP, NAV1, NCAM2, NCK2, NCOR2, NDE1, NDFIP1, NDRG2, NDRG4, NECTIN1, NECTIN3, NEK6, NELL1, NELL2, NES, NET1, NEURL1B, NFIX, NGEF, NHS, NHSL1, NHSL2, NICN1, NID1, NKAIN1, NKAIN3, NKX6-2, NLGN1, NLGN3, NLGN4X, NOL4L, NOTCH1, NOVA1, NOVA2, NPAS3, NPL, NPTX2, NRCAM, NREP, NRGN, NRM, NRP1, NRP2, NSMF, NTN1, NTN3, NUSAP1, NWD1, OLFML2B, OLIG1, OLIG2, OPRD1, P2RX6, P3H4, P4HA3, PALM3, PAPSS1, PAQR6, PAQR8, PAQR9, PBX1, PBX3, PCDH1, PCDH15, PCDHB10, PCDHB11, PCDHB12, PCDHB14, PCDHB2, PCDHB3, PCDHB4, PCDHB5, PCDHB6, PCDHB7, PCDHB9, PCDHGA1, PCDHGA10, PCDHGA9, PCDHGC3, PCDHGC4, PCDHGC5, PCIF1, PCOLCE2, PCSK1N, PCYT1B, PDE10A, PDE4B, PDGFD, PDLIM7, PDZD4, PFKFB4, PGBD5, PGPEP1, PHC2, PHETA1, PHF12, PHF19, PHF21A, PHF21B, PHLDA1, PHLDB1, PIANP, PIK3IP1, PIK3R3, PITPNM2, PKIA, PKNOX2, PLAT, PLCB1, PLCH1, PLEKHA4, PLEKHA7, PLEKHB1, PLEKHG1, PLLP, PLP1, PLPP3, PLPPR5, PLXNA4, PLXNB3, PMEPA1, PODN, PODXL2, POMT2, POPDC1, POU2F3, POU3F2, POU3F3, POU6F1, PPP1R12B, PPP2R2B, PRCP, PREX1, PRKCA, PROM1, PROX1, PRR36, PRRT2, PRRX1, PRSS23, PSD3, PTCH2, PTCHD1, PTK7, PTN, PTPRD, PTPRE, PTPRN, PTPRS, PTPRZ1, PXK, PXYLP1, PYGB, QKI, RAB13, RAB31, RABL2A, RAMP2, RANBP3L, RASA3, RASD1, RASL10A, RASL11B, RASSF10, RASSF2, RASSF4, RBP1, RDX, REPS2, RFFL, RFX3, RGMA, RGR, RGS16, RGS6, RGS8, RHBDL3, RHOJ, RIPPLY1, RND2, RNF128, RNF144A, RNF157, RNF168, RNF180, RNF182, RNF19A, RTL6, RTTN, RUBCNL, RUNX1T1, RXRA, S100B, SALL1, SALL2, SAMD13, SAMD14, SAMD15, SAP30L, SAPCD2, SARAF, SATB1, SAXO6, SBK1, SCARA3, SCARB2, SCD5, SCG2, SCHIP1, SCRG1, SCUBE2, SDC3, SDK1, SDK2, SEC14L2, SELL, SEMA4D, SEMA5B, SEMA6A, SEMA6C, SEMA6D, SERPINA5, SERPINF1, SERTM1, SESN3, SETBP1, SEZ6, SFMBT2, SFRP1, SFXN5, SH3BP2, SH3BP4, SH3BP5, SH3GL1, SH3PXD2A, SHC3, SHC4, SHD, SHROOM2, SHROOM4, SIPA1L1, SIPA1L2, SLC15A2, SLC15A3, SLC18A1, SLC1A3, SLC22A17, SLC29A4, SLC2A1, SLC35E2B, SLC35F1, SLC38A3, SLC43A2, SLC5A9, SLC66A3, SLC6A16, SLC6A6, SLC6A9, SLC9A7, SLCO3A1, SLFN13, SLITRK6, SMAD1, SMARCC2, SMN1, SMOX, SNED1, SOBP, SOCS6, SORBS1, SORCS2, SORL1, SOX1, SOX12, SOX13, SOX2, SOX21, SOX4, SOX6, SOX8, SOX9, SP8, SP9, SPARC, SPATA13, SPATA6, SPATS2, SPECC1, SPOCD1, SPRY1, SPRY2, SPSB4, SRGAP2, SRI, SRPX, SRSF12, SSBP2, SSBP3, SSH1, SSPN, ST8SIA1, ST8SIA2, ST8SIA4, ST8SIA5, STAG3, STARD9, STEAP3, STK32A, STK32B, STK38L, STON2, STOX1, STX1A, STX1B, STXBP5L, SVIL, SYCE1L, SYN2, SYNDIG1, SYNJ2, SYNM, SYT11, SYT17, SYT6, SYTL5, TACC2, TAGLN, TANC1, TANC2, TBX1, TCEA2, TCF12, TCF4, TCF7, TET1, TET3, TGFB3, THRA, TIMP4, TLE2, TMEM100, TMEM107, TMEM117, TMEM121B, TMEM132A, TMEM132B, TMEM164, TMEM178A, TMEM178B, TMEM179, TMEM198, TMEM221, TMEM59L, TMEM8B, TMOD1, TMSB15A, TMT1A, TMT1B, TMTC4, TMX4, TNC, TNFRSF19, TNFRSF1B, TNIK, TNK2, TNKS, TOX, TPBG, TPPP3, TPST2, TRAM2, TRHDE, TRIB2, TRIM24, TRIM9, TRPA1, TRPC5, TRPM3, TRPS1, TSC22D1, TSHZ2, TSHZ3, TSKU, TSPAN5, TTC28, TTLL1, TTYH1, TTYH2, TUBA1A, TUBA1C, TXLNB, TXNIP, UBAP1, UBE2E3, UBE2H, UBTD1, UBTD2, VANGL2, VASH1, VAV2, VAV3, VGLL4, VPS37B, VPS37D, VWA5A, WDR49, WEE1, WIPF1, WNK4, WWTR1, XXYLT1, YPEL1, ZBTB12, ZCCHC24, ZDHHC14, ZDHHC22, ZEB1, ZFP14, ZHX2, ZIC1, ZMAT4, ZMIZ1, ZNF117, ZNF184, ZNF22, ZNF362, ZNF365, ZNF385D, ZNF423, ZNF428, ZNF436, ZNF48, ZNF618, ZNF624, ZNF713, ZNF775, ZNF821, ZNF827, ZNF853, ZNF862, ZNF92
Column: supp_gad.338681.120_Supplemental_Table_S1.xlsx-S1L_Shared_genes_3way_overlap-Unnamed_1
Caption: Supplemental Material

Genes (572): ABAT, ABCA2, ABTB3, ACSBG1, ACTR3B, ADAM19, ADAMTS15, ADAMTS3, ADAMTS7, ADGRB3, ADGRL2, ADGRL3, ADORA1, ADSS1, AFF2, AGPAT4, AIF1L, AKAP6, ALK, ANKRD45, ANTXR1, APC2, APCDD1L, APLP2, ARHGAP33, ARHGEF40, ARHGEF6, ARL4C, ARNT2, ARRDC3, ARRDC4, ARSL, ASCL1, ASTN1, ATAT1, ATG7, ATP10A, ATP6V1G2, ATXN1, BACE1, BACH2, BBOX1, BCL2L11, BICD1, BMAL1, BMP2, BOC, BRINP2, BRME1, BSN, C14orf132, C1QL1, C1QTNF6, C6orf141, CACNA1A, CACNA1H, CACNB2, CACNG4, CADM2, CAMK1D, CAMK2A, CCDC136, CCDC191, CCDC74B, CD276, CD74, CDC42EP4, CDH2, CDK5R1, CDKL5, CDON, CELSR2, CFAP44, CFI, CHGB, CHODL, CHST11, CHST2, CHST3, CHST6, CIMIP5, CITED1, CLDN2, CLEC18A, CLEC18B, CLEC18C, CLMN, CNIH2, CNIH3, CNP, CNPY4, COL22A1, COL2A1, COL5A1, COL6A1, COL6A2, COL9A3, COLGALT2, CORO2B, CPE, CPXM1, CRB2, CRMP1, CRTC1, CSGALNACT1, CSMD2, CSPG5, CSRP2, CTNND2, CTSV, CTXND1, CUX1, CX3CL1, CXCL12, CXCR4, CXXC4, CXXC5, DAB1, DACT3, DCC, DCHS1, DCLK2, DDR1, DENND6B, DHH, DIPK1A, DIPK1C, DISP1, DISP2, DLG3, DNAAF19, DNAH9, DNALI1, DNM1, DPF3, DPP6, DRAXIN, DSCAML1, DTX4, DUSP6, DYNLT2B, E2F5, EDNRB, EFHD1, EFNB2, EFR3B, EFS, EMID1, EML6, ENDOD1, ENHO, ENKUR, EPHA3, EPHB3, ERV3-1, ETV1, ETV6, FABP7, FAIM2, FAM131B, FAM135B, FAM168A, FAM171A2, FAM181B, FAM184B, FAM193B, FAM222A, FBXO36, FCHO1, FGD5, FGFBP3, FGFRL1, FIBCD1, FIBIN, FNDC4, FNTB, FREM2, FRMD5, FRMPD3, FXYD6, GAB1, GABBR2, GABRG3, GALNT10, GALNT16, GALNT17, GAP43, GAREM2, GAS2, GDPD2, GJB2, GJB6, GLDC, GLG1, GNAZ, GNG2, GNG7, GPC2, GPM6A, GPM6B, GPR155, GPR158, GPR39, GPRC5B, GRB10, GRIA1, GRIK2, GRIN2D, GSC, GSN, GSTA4, HAP1, HDC, HES5, HES6, HEY1, HEY2, HIVEP3, HLA-DOA, HLA-DPA1, HLA-DRA, HLF, HOMER2, HRH1, HS3ST3B1, HTRA1, HUNK, ID3, ID4, IFITM10, IFT140, IFT81, IGDCC3, IGF1R, IGSF3, INSYN2A, IQCE, IQCK, IRF2BPL, IRX5, ITGA7, ITGAV, ITM2B, JAM2, KALRN, KCND3, KCNG1, KCNH3, KCNJ10, KHDRBS3, KIAA0513, KIAA1549, KIF5A, KLHL4, KNDC1, LAMA2, LAMP5, LDLRAD4, LEF1, LMF1, LPAR6, LPCAT2, LPL, LRIG3, LRP1B, LRRC27, LRRC4, LRRC4B, LRRC4C, LRRN3, LRRTM2, LRRTM3, LSAMP, LTBP1, LYPD1, MACROD2, MAF, MAGI1, MAP3K4, MAPK10, MAPK8IP1, MARCKSL1, MCHR1, MDGA1, MED12L, MEGF9, MEIS1, METRN, MEX3A, MLC1, MMD, MMP2, MOB3B, MOXD1, MSC, MSI1, MSI2, MYCN, MYO10, MYO5B, MYRF, NAV1, NCAM2, NDFIP1, NDRG2, NDRG4, NECTIN3, NELL1, NELL2, NES, NGEF, NHSL1, NHSL2, NKAIN1, NKAIN3, NKX6-2, NLGN3, NLGN4X, NOTCH1, NOVA1, NPAS3, NPL, NPTX2, NRCAM, NREP, NTN1, NTN3, NWD1, OLFML2B, OLIG1, OLIG2, OPRD1, P2RX6, P3H4, PAQR6, PAQR9, PBX1, PBX3, PCDH1, PCDHB10, PCDHB12, PCDHB14, PCDHB2, PCDHB3, PCDHB5, PCDHB6, PCDHB7, PCDHB9, PCDHGA1, PCDHGA10, PCDHGC3, PCDHGC4, PCDHGC5, PCSK1N, PCYT1B, PDE4B, PDGFD, PDZD4, PFKFB4, PGPEP1, PIK3IP1, PIK3R3, PITPNM2, PKIA, PKNOX2, PLAT, PLCB1, PLCH1, PLEKHA4, PLEKHB1, PLEKHG1, PLLP, PLP1, PLPP3, PLPPR5, PLXNA4, PMEPA1, PODXL2, POMT2, POU2F3, POU3F2, POU3F3, POU6F1, PRCP, PREX1, PRKCA, PROM1, PROX1, PRRX1, PTCH2, PTN, PTPRD, PTPRE, PTPRN, PTPRS, PTPRZ1, PXYLP1, QKI, RAB13, RAB31, RABL2A, RANBP3L, RASD1, RASL10A, RASL11B, RASSF10, RBP1, RDX, RFFL, RFX3, RGMA, RGR, RGS16, RGS6, RGS8, RHBDL3, RIPPLY1, RND2, RNF128, RNF168, RNF180, RNF182, RUBCNL, RUNX1T1, S100B, SALL1, SAMD14, SAMD15, SARAF, SATB1, SBK1, SCARA3, SCARB2, SCD5, SCG2, SCHIP1, SCRG1, SCUBE2, SDC3, SDK1, SDK2, SEC14L2, SEMA5B, SEMA6A, SEMA6C, SEMA6D, SERPINA5, SERPINF1, SERTM1, SESN3, SETBP1, SEZ6, SFRP1, SFXN5, SH3BP5, SHC3, SHC4, SHD, SHROOM4, SLC15A2, SLC15A3, SLC18A1, SLC1A3, SLC22A17, SLC35F1, SLC38A3, SLC43A2, SLC6A16, SLC6A6, SLC9A7, SLCO3A1, SLITRK6, SMN1, SMOX, SNED1, SOCS6, SORBS1, SORCS2, SORL1, SOX13, SOX2, SOX21, SOX4, SOX6, SOX8, SP8, SP9, SPARC, SPATA13, SPATA6, SPRY1, SPRY2, SPSB4, SSBP2, SSBP3, SSPN, ST8SIA1, ST8SIA5, STAG3, STARD9, STK32A, STK32B, STK38L, STOX1, STX1A, STXBP5L, SYN2, SYNDIG1, SYNJ2, SYNM, SYT11, SYT17, SYT6, SYTL5, TCF12, TET1, TET3, TGFB3, THRA, TIMP4, TMEM132A, TMEM132B, TMEM178A, TMEM178B, TMEM179, TMEM198, TMEM59L, TMEM8B, TMOD1, TMT1A, TMT1B, TMX4, TNFRSF19, TNFRSF1B, TNKS, TRIB2, TRIM24, TRIM9, TRPA1, TRPM3, TSC22D1, TSHZ2, TSPAN5, TTC28, TTLL1, TTYH1, TTYH2, TXLNB, UBAP1, UBTD2, VANGL2, VASH1, VAV3, VGLL4, VWA5A, WEE1, WNK4, WWTR1, XXYLT1, ZDHHC14, ZDHHC22, ZEB1, ZHX2, ZIC1, ZMAT4, ZMIZ1, ZNF117, ZNF385D, ZNF423, ZNF713, ZNF827, ZNF862
Column: supp_gad.338681.120_Supplemental_Table_S1.xlsx-S1M_Shared_3_way_and_S127397A-Unnamed_1
Caption: Supplemental Material

Paper: PMC7397849 (part 1 of 10)
